Gene lists read by software from the paper's tables and supplementary files (Rummagene). Names were converted to human gene symbols, whatever the organism studied; row order is not kept.

Genes (8): ACE2 CTSB CTSL DPP4 NRP1 RPS18 TMPRSS2 TMPRSS4
Column: cells-12-01198.nxml--Gene
Caption: using an Azure c600 Western blot imaging system (Azure Biosystems, Inc., Dublin, CA, USA). **Table 2**  The antibodies used in this studyACE2TMPRSS2TMPRSS4NRP1BasiginDPP4CTSBCTSLFurinGAPDHSARS-CoV-2NucleocapsidProlactin RGoat Anti-Mouse IgGGoat Anti-Rabbit IgG

Genes (8): ACE2 CTSB CTSL DPP4 GAPDH NRP1 TMPRSS2 TMPRSS4
Column: cells-12-01198.nxml--Antibody

Paper: PMC10136776
